Gene lists read by software from the paper's tables and supplementary files (Rummagene). Names were converted to human gene symbols, whatever the organism studied; row order is not kept.

Genes (5): ARID1A ARID1B SMARCA2 SMARCA4 SMARCE1
Column: v1.xml-TABLE_III-Gene

Paper: PMC4195434
